Source: Rummagene, which extracts columns of genes from supplementary tables. Genes are given as human symbols even where the study used another organism, and not in the table's order.

Genes (21): APOA4, LALBA, CSN2, CASK, APOE, PTGDS, ITIH1, PIGR, NPC2, SERPINA1, APOA2, AFP, ANXA1, ERVMER34-1, XDH, CD14, MFGE8, FOLR1, CD9, ITIH4, APOH
Column: 10911_2011_Article_9229.pdf-4-FITM2

Paper: PMC3208817
